Source: Rummagene, which extracts columns of genes from supplementary tables. Genes are given as human symbols even where the study used another organism, and not in the table's order.

Genes (18): PABPC4, HNRNPUL1, SRP9, C1QBP, TUBB4B, DDX17, HNRNPF, MSI2, EEF1A1, PABPC1, PTBP1, PHGDH, YBX1, HNRNPA0, ELAVL1, SYNCRIP, IGF2BP1, SSB
Column: JCB_202101019_TableS1.doc-0-TDP-43WT
Caption: coprecipitating translation-unrelated proteins that instead showed decreased enrichment by TDP-43ΔCR (Fig. S4 E and **Table S1**)  lists TDP-43WT– and TDP-43ΔCR–associated proteins identified by MS  Click here for additional data file

Genes (41): SRP9, RPS15A, RPL10A, UPF1, RPL8, RPS19, RPL5, MSI2, RPL27, CMTR1, LARP7, HNRNPUL1, YBX1, PABPC4, PABPC1, IGF2BP3, XRN2, RPS2, RPS3A, SSB, SRP14, RPL17, ZCCHC3, PYCR2, PYCR1, IGF2BP1, RPS25, HNRNPA0, RPS6, RPL18, RTRAF, RPL4, RPL11, RPS15, SNRPN, RPL10, RPL23, RPS5, RPS4X, RPS12, NXF1
Column: JCB_202101019_TableS1.doc-0-TDP-43ΔCR

Paper: PMC8404466
